Paper: PMC8807552 (part 2 of 8)
Source: Rummagene, which extracts columns of genes from supplementary tables. Genes are given as human symbols even where the study used another organism, and not in the table's order.

Column: Table5.XLSX-附表3-Unnamed_25
Caption: Click here for additional data file
Genes (215): ACP5, ADAM17, AKR1B1, ALOX5, ANGPT1, ANXA1, APOH, BDKRB2, BGLAP, BLK, BMP6, BTK, C4A, C5, C5AR1, CALCA, CARD8, CASP1, CAT, CCL2, CCL20, CCL3, CCL5, CCN6, CCR1, CCR2, CCR5, CCRL2, CD247, CD28, CD36, CD4, CD40, CD40LG, CD44, CD80, CD86, CHI3L1, COL2A1, COMP, CR1, CRP, CSF1R, CSF2, CSF3, CTLA4, CTSB, CTSG, CTSK, CTSL, CTSS, CX3CL1, CX3CR1, CXCL1, CXCL10, CXCL12, CXCL2, CXCL5, CXCL8, CXCR3, CXCR4, DHODH, ELANE, ERAP1, ESRRA, FAS, FASLG, FBN1, FCGR2A, FCGR2B, FCGR3A, FCRL3, FLT1, FOS, FOXP3, FSTL1, G6PD, GPI, GZMB, HAS1, HFE, HLA-A, HLA-B, HLA-C, HLA-DMA, HLA-DMB, HLA-DOA, HLA-DPB1, HLA-DQB1, HLA-DRA, HLA-DRB5, HMGB1, HP, HSPA5, HSPB1, HSPD1, ICAM1, IFNB1, IFNG, IL12A, IL12B, IL13, IL15, IL16, IL17A, IL18, IL18BP, IL18R1, IL1A, IL1B, IL1R1, IL1RN, IL2, IL21, IL23A, IL23R, IL4, IL6R, IL6ST, IL7, INS, IRAK1, ITGA4, ITGAL, ITGAM, ITGAV, ITGB2, KLRK1, LACC1, LRRK2, LTA, LTBR, LTF, MAFB, MAP3K8, MAPK14, MAPK8, MCL1, MEFV, MMP14, MMP2, MMP7, MMP9, MPO, MTHFR, NFKB1, NFKBIA, NLRP1, NLRP12, NLRP3, NOD2, NOS2, OSM, P2RX7, PADI2, PADI4, PDCD1, PIK3CD, PIK3CG, PLA2G1B, PLA2G2A, PNP, PPARA, PRKCB, PRKCD, PSMB9, PTGS2, PTH, PTPN2, RELB, RELN, RIPK1, ROCK2, S100A12, S100A8, S100A9, S1PR1, SAA1, SAA2, SELE, SERPINH1, SFTPD, SH2D1A, SIAE, SIRT1, SLC11A1, SPP1, SRF, STAT1, STAT3, SYK, TAP2, TEK, TFRC, TGFB1, TGFB2, TGFB3, TIMP1, TIMP2, TLR2, TLR4, TLR9, TNFAIP3, TNFRSF11A, TNFRSF1A, TNFRSF1B, TNFSF11, TNFSF13, TRAF1, TSPO, TXNRD1, VCAM1, VDR, VEGFA, XDH

Column: Table5.XLSX-附表3-Unnamed_26
Caption: Click here for additional data file
Genes (228): ACAN, ADAM17, AKR1B1, ALB, ALOX5, ANGPT1, ANXA1, ANXA5, BACE1, BDKRB1, BLK, BMP6, BST1, BTK, BTNL2, C4A, C4B, C5AR1, CALCA, CARD8, CASP1, CASP10, CAT, CCL2, CCL20, CCL3, CCL5, CCN6, CCR1, CCR2, CCR5, CCR6, CCRL2, CD19, CD247, CD28, CD36, CD4, CD40, CD80, CD86, CHI3L1, COL2A1, COMP, CR1, CR2, CRP, CSF1, CSF1R, CSF2, CSF3, CTLA4, CTSG, CTSK, CTSL, CTSS, CX3CL1, CX3CR1, CXCL10, CXCL12, CXCL2, CXCL6, CXCL8, CXCR3, CXCR4, DDX39B, DEK, DHFR, ELANE, ERAP1, ESRRA, FAS, FASLG, FBN1, FCGR2A, FCGR2B, FCRL3, FOS, FOXP3, FSTL1, GPI, HFE, HLA-A, HLA-B, HLA-C, HLA-DMB, HLA-DOA, HLA-DPB1, HLA-DQB1, HLA-DRA, HLA-DRB5, HMGB1, HMGCR, HP, HSPD1, HTRA1, ICAM1, IFNB1, IFNG, IL10RA, IL11, IL12A, IL12B, IL13, IL15, IL16, IL17A, IL17RA, IL18, IL18R1, IL1A, IL1B, IL1R1, IL1R2, IL1RAPL2, IL1RN, IL2, IL21, IL23A, IL23R, IL33, IL37, IL4, IL6R, IL6ST, IL7, INS, IRAK1, ITGA4, ITGAM, ITGAV, ITGB2, JAM3, JUN, KLRK1, LACC1, LRRK2, LTA, LTBR, MAP3K8, MAPK12, MAPK14, MAPK8, MBL2, MCL1, MEFV, MICA, MICB, MMP1, MMP12, MMP14, MMP2, MMP3, MMP8, MPO, MTHFR, MUC1, NFKB1, NFKBIA, NLRP1, NLRP3, NOD2, NOS2, NPSR1, NR4A2, P2RX7, PADI2, PADI4, PDCD1, PDE4B, PIK3CD, PIK3CG, PLA2G1B, PPARA, PPP1CC, PRKCD, PSMB9, PTGS2, PTH, PTPN2, RASGRP1, REL, RELB, RELN, RIPK1, S100A12, S100A8, S100A9, S1PR1, SAA1, SELE, SELL, SERPINH1, SFTPD, SH2D1A, SIRT1, SLC11A1, SLC6A14, SRF, STAT1, STAT3, SYK, TEK, TF, TFRC, TGFB1, TGFB2, TGFB3, TLR1, TLR2, TLR4, TLR9, TNFAIP3, TNFRSF11A, TNFRSF11B, TNFRSF1A, TNFRSF1B, TNFSF11, TNFSF13, TNFSF13B, TNIP1, TRAF1, TSPO, TTR, VCAM1, VEGFA, WAS, XDH

Column: Table5.XLSX-附表3-Unnamed_27
Caption: Click here for additional data file
Genes (228): ACAN, ACP5, ADAM17, ADAMTS4, ALB, ALOX5, ANGPT1, ANXA1, APOH, BACE1, BGLAP, BLK, BMP6, BST1, BTK, C4A, C5, C5AR1, CALCA, CARD8, CASP1, CASP10, CAT, CCL2, CCL20, CCL3, CCL5, CCR1, CCR2, CCR5, CCR6, CD19, CD247, CD28, CD36, CD4, CD40, CD40LG, CD44, CD80, CD86, COL2A1, COMP, CRP, CSF1, CSF1R, CSF2, CSF3, CTLA4, CTSB, CTSF, CTSG, CTSK, CTSL, CX3CL1, CX3CR1, CXCL1, CXCL10, CXCL12, CXCL2, CXCL6, CXCL8, CXCR3, CXCR4, CXCR5, DDX39B, ELANE, ENO1, ERAP1, ESRRA, FAS, FASLG, FBN1, FCGR2A, FCGR2B, FCGR3B, FCRL3, FLT1, FOS, FOXP3, FSTL1, G6PD, GNAQ, GPI, GZMB, HAPLN1, HAS1, HFE, HLA-A, HLA-B, HLA-DMA, HLA-DMB, HLA-DPB1, HLA-DQB1, HLA-DRA, HLA-DRB5, HMGB1, HMGCR, HSPA5, HSPB1, HSPD1, ICAM1, ICOS, IFNB1, IFNG, IL12A, IL12B, IL13, IL15, IL16, IL17A, IL18, IL18R1, IL1A, IL1B, IL1R1, IL1R2, IL1RN, IL2, IL21, IL22, IL23A, IL23R, IL32, IL33, IL4, IL6R, IL6ST, IL7, INS, IRAK1, ITGA4, ITGAM, ITGB2, JAM3, JUN, LRRK2, LTA, LTBR, LTF, MACIR, MAPK12, MAPK14, MAPK8, MBL2, MCL1, MEFV, MICB, MMP1, MMP12, MMP13, MMP14, MMP2, MMP3, MMP7, MMP8, MMP9, MPO, MTHFR, MUC1, NFKB1, NFKBIA, NLRP1, NLRP12, NLRP3, NOD2, NOS2, NR4A2, OSM, P2RX7, PADI2, PADI4, PDE4D, PIK3CD, PIK3CG, PRKCB, PRKCD, PRTN3, PTGS2, PTH, PTPN2, RASGRP1, RELN, RIPK1, ROCK2, S100A12, S100A8, S100A9, S1PR1, SAA1, SFTPD, SH2D1A, SIRT1, SLC11A1, SRF, STAT1, STAT3, STEAP4, SYK, TAP2, TEK, TF, TFRC, TGFB1, TGFB2, TGFB3, TIMP1, TIMP2, TLR1, TLR2, TLR4, TLR9, TNFAIP3, TNFRSF11A, TNFRSF11B, TNFRSF13C, TNFRSF1A, TNFRSF1B, TNFSF11, TNFSF12, TNFSF13B, TRAF1, TSPO, TTR, VCAM1, VDR, VEGFA, WAS

Column: Table5.XLSX-附表3-Unnamed_28
Caption: Click here for additional data file
Genes (233): AAK1, ABCG2, ACAN, ACP5, ADAM17, ADAMTS4, AKR1B1, ALOX5, ANGPT1, ANXA1, APOH, BDKRB2, BGLAP, BLK, BMP6, BST1, BTK, C4A, C5, C5AR1, CALCA, CARD8, CASP1, CCL2, CCL20, CCL3, CCL5, CCR1, CCR2, CCR5, CCR6, CCRL2, CD247, CD28, CD36, CD4, CD40, CD40LG, CD44, CD79A, CD86, CHI3L1, COMP, CR1, CR2, CRP, CSF1, CSF1R, CSF2, CSF3, CTLA4, CTSB, CTSF, CTSG, CTSK, CTSL, CTSS, CX3CL1, CX3CR1, CXCL1, CXCL10, CXCL12, CXCL2, CXCL5, CXCL6, CXCL8, CXCR3, CXCR4, DHODH, ELANE, ENO1, FAS, FASLG, FBN1, FCGR2A, FCGR2B, FCGR3A, FCGR3B, FCRL3, FLT1, FOLR2, FOS, FOXP3, FRZB, FSTL1, GNAQ, GPI, GZMB, HFE, HLA-A, HLA-B, HLA-C, HLA-DMA, HLA-DMB, HLA-DOA, HLA-DPB1, HLA-DQB1, HLA-DRA, HMGB1, HMGCR, HP, HSPA5, HSPB1, HSPD1, HTRA1, ICAM1, ICOS, IFNB1, IFNG, IL12A, IL12B, IL13, IL15, IL17A, IL17RA, IL18, IL18BP, IL18R1, IL19, IL1A, IL1R1, IL1RAPL2, IL1RN, IL2, IL21, IL22, IL23A, IL23R, IL33, IL37, IL4, IL6R, IL6ST, IL7, INS, IRAK1, ITGA4, ITGAL, ITGAM, ITGB2, JUN, KLRK1, LRRK2, LTB, LTF, MACIR, MAEL, MAFB, MAP3K8, MAPK12, MAPK14, MAPK8, MCL1, MEFV, MMP12, MMP13, MMP14, MMP2, MMP3, MMP8, MMP9, MTHFR, NFKB1, NFKBIA, NLRP1, NLRP12, NLRP3, NOD2, NPSR1, NR4A2, P2RX7, PADI4, PDE4B, PIK3CD, PIK3CG, PLA2G1B, PNP, PPARA, PRKCB, PRKCD, PRTN3, PSMB9, PTGDR, PTGS2, PTH, PTPN2, RASGRP1, RELB, RELN, RIPK1, ROCK2, S100A12, S100A8, S100A9, SAA1, SELE, SGPL1, SH2D1A, SIGLEC1, SIRT1, SLC11A1, SPP1, SRF, STAT1, STAT3, SYK, SYVN1, TAP2, TEK, TFRC, TGFB1, TGFB2, TGFB3, TIMP1, TIMP2, TLR1, TLR2, TLR4, TLR9, TNFAIP3, TNFRSF11A, TNFRSF11B, TNFRSF1A, TNFRSF1B, TNFSF11, TNFSF13, TNFSF13B, TNIP1, TRAF1, TSPO, VCAM1, VEGFA, XDH

Column: Table5.XLSX-附表3-Unnamed_29
Caption: Click here for additional data file
Genes (229): ACP5, ADORA3, ALOX5, ANGPT1, ANKH, ANXA1, ANXA5, APOH, BACE1, BDKRB2, BGLAP, BMP6, BST1, BTK, C4A, C4B, C5AR1, CALCA, CARD8, CASP1, CAT, CCL2, CCL20, CCL3, CCL5, CCN6, CCR1, CCR2, CCR5, CCR6, CCRL2, CD19, CD247, CD28, CD36, CD4, CD40, CD40LG, CD44, CD79A, CD80, CD86, CHI3L1, CLEC16A, COL2A1, COMP, CR1, CR2, CRP, CSF1, CSF1R, CSF2, CSF3, CTLA4, CTSB, CTSL, CTSS, CX3CL1, CX3CR1, CXCL1, CXCL10, CXCL12, CXCL6, CXCL8, CXCR3, CXCR4, CXCR5, DHODH, ELANE, FAS, FASLG, FBN1, FCGR2A, FCGR2B, FCRL3, FLT1, FOS, FOXP3, G6PD, GAK, GNAQ, GPI, GZMB, HFE, HLA-A, HLA-C, HLA-DMA, HLA-DMB, HLA-DOA, HLA-DQB1, HLA-DRA, HLA-DRB5, HMGB1, HMGCR, HSPA5, HSPB1, HSPD1, ICAM1, ICOS, IFNB1, IFNG, IL12A, IL12B, IL13, IL15, IL16, IL17A, IL18, IL18R1, IL19, IL1A, IL1B, IL1R1, IL1RN, IL2, IL21, IL22RA1, IL23A, IL23R, IL33, IL4, IL6R, IL6ST, IL7, INS, IRAK1, ITGA4, ITGAL, ITGAM, ITGAV, ITGB2, JUN, KLRK1, LRRK2, LTB, LTF, MACIR, MAP3K8, MAPK12, MAPK14, MAPK8, MBL2, MEFV, MICB, MMP12, MMP14, MMP3, MMP7, MMP8, MMP9, MTHFR, MVK, NFKB1, NFKBIA, NLRP1, NLRP12, NLRP3, NOD2, NOS2, NPSR1, NR3C1, NR4A2, OSM, P2RX7, PADI4, PIK3CD, PIK3CG, PLA2G1B, PNP, PPARA, PPP1CB, PRKCB, PRKCD, PRTN3, PSMB9, PTGS2, PTH, PTPN2, RASGRP1, RELN, RIPK1, ROCK2, S100A12, S100A8, S100A9, S1PR1, SAA1, SELE, SELL, SERPINH1, SFTPD, SH2D1A, SIGLEC1, SIRT1, SLC11A1, SRF, STAT1, STAT3, SYK, TAP2, TAT, TEK, TF, TFRC, TGFB1, TGFB2, TGFB3, TIMP2, TLR1, TLR2, TLR4, TLR9, TNFAIP3, TNFAIP6, TNFRSF11A, TNFRSF1A, TNFRSF1B, TNFSF11, TNFSF12, TNFSF13, TNIP1, TRAF1, TSPO, TYR, VCAM1, VDR, VEGFA, WAS, XDH

Column: Table5.XLSX-附表3-Unnamed_30
Caption: Click here for additional data file
Genes (225): ACP5, ADAM17, ADORA3, ALB, ALOX5, ANGPT1, ANXA1, APOH, BACE1, BDKRB1, BGLAP, BLK, BMP6, BST1, BTK, BTNL2, C4A, C4B, C5, C5AR1, CALCA, CARD8, CASP1, CASP10, CAT, CCL2, CCL20, CCL3, CCL5, CCR1, CCR2, CCR5, CCR6, CCRL2, CD247, CD28, CD36, CD4, CD40, CD40LG, CD44, CD80, CELA1, COL2A1, COMP, CR1, CRP, CSF1, CSF1R, CSF2, CSF3, CTLA4, CTSB, CTSF, CTSG, CTSK, CX3CL1, CX3CR1, CXCL1, CXCL10, CXCL12, CXCL2, CXCL6, CXCL8, CXCR3, CXCR4, CXCR5, DHFR, DHODH, ELANE, ENO1, ESRRA, FAS, FASLG, FBN1, FCGR2A, FCGR2B, FCGR3A, FCGR3B, FCRL3, FLT1, FOLR2, FOS, FOXP3, G6PD, GNAQ, GPI, GZMB, HFE, HLA-A, HLA-C, HLA-DMA, HLA-DOA, HLA-DPB1, HLA-DQB1, HLA-DRA, HLA-DRB5, HMGB1, HP, HSPA5, HSPB1, HSPD1, HTRA1, ICAM1, IFNB1, IFNG, IL11, IL12A, IL12B, IL13, IL15, IL16, IL17A, IL17RA, IL18, IL18R1, IL1A, IL1B, IL1R1, IL1R2, IL1RN, IL2, IL21, IL23A, IL23R, IL4, IL6R, IL6ST, IL7, INS, IRAK1, ITGA4, ITGAM, ITGAV, ITGB2, JAM3, JUN, KLRK1, LRRK2, LTBR, LTF, MAPK12, MAPK14, MAPK8, MCL1, MMP14, MMP2, MMP3, MMP8, MMP9, MPO, MTHFR, NFKB1, NFKBIA, NLRP1, NLRP12, NLRP3, NOD2, NOS2, NPSR1, NR4A2, OPRD1, OSM, P2RX7, PADI2, PADI4, PIK3CD, PIK3CG, PLA2G1B, PLA2G2A, PLB1, PPARA, PPP1CB, PPP1CC, PRKCB, PRKCD, PRTN3, PSMB9, PTGS2, PTH, PTPN2, RASGRP1, RELB, RELN, RIPK1, ROCK2, S100A12, S100A8, SAA1, SELE, SERPINH1, SIRT1, SLC11A1, SPP1, SRF, STAT1, STAT3, STEAP4, SYK, TAP2, TEK, TF, TFRC, TGFB1, TGFB2, TGFB3, TIMP2, TLR1, TLR2, TLR4, TLR9, TNFAIP3, TNFRSF11A, TNFRSF13C, TNFRSF1A, TNFRSF1B, TNFSF11, TNIP1, TRAF1, TSPO, VCAM1, VDR, VEGFA, WAS, XDH

Column: Table5.XLSX-附表3-Unnamed_31
Caption: Click here for additional data file
Genes (213): ACP5, ADAM17, AKR1B1, ALOX5, ANXA1, ANXA5, APOH, BDKRB1, BGLAP, BLK, BMP6, BTK, C4A, C4B, C5, C5AR1, CALCA, CARD8, CASP1, CASP10, CAT, CCL2, CCL20, CCL3, CCL5, CCN6, CCR1, CCR2, CCR5, CCR6, CD19, CD247, CD28, CD36, CD4, CD40, CD40LG, CD44, CD80, CD86, CHI3L1, CR1, CR2, CRP, CSF1, CSF1R, CSF2, CSF3, CTSB, CTSK, CTSL, CX3CL1, CX3CR1, CXCL1, CXCL10, CXCL12, CXCL2, CXCL6, CXCL8, CXCR3, CXCR4, CXCR5, DDX39B, ELANE, ENO1, ESRRA, FAS, FASLG, FBN1, FCGR2A, FCGR2B, FCGR3A, FCGR3B, FCRL3, FLT1, FOLR2, FOS, FOXP3, G6PD, GPI, GZMB, HFE, HLA-A, HLA-DMB, HLA-DOA, HLA-DPB1, HLA-DQB1, HLA-DRA, HLA-DRB5, HMGB1, HMGCR, HP, HSPA5, HSPB1, HSPD1, HTRA1, ICAM1, IFNB1, IFNG, IL10RA, IL12A, IL12B, IL13, IL15, IL17A, IL18, IL18BP, IL18R1, IL19, IL1A, IL1R1, IL1RAPL2, IL1RN, IL2, IL21, IL23A, IL23R, IL33, IL4, IL6R, IL6ST, IL7, INS, IRAK1, ITGA4, ITGAL, ITGAM, ITGAV, ITGB2, JAM3, JUN, KLRK1, LRRK2, LTF, MACIR, MAPK12, MAPK14, MAPK8, MCL1, MEFV, MICB, MMP14, MMP2, MMP3, MMP7, MMP8, MMP9, NFKB1, NFKBIA, NLRP1, NLRP3, NOD2, NR4A2, OSM, P2RX7, PADI2, PDE4D, PIK3CD, PIK3CG, PLA2G1B, PPARA, PPP1CC, PRKCB, PRKCD, PRTN3, PSMB9, PTGS2, PTPN2, RAG2, RASGRP1, RELB, RIPK1, ROCK2, S100A12, S100A8, S100A9, S1PR1, SFTPD, SIGLEC1, SIRT1, SLC11A1, SLC19A1, SPP1, SRF, STAT1, STAT3, STEAP4, SYK, SYVN1, TF, TFRC, TGFB1, TGFB2, TGFB3, TIMP1, TIMP2, TLR2, TLR4, TLR9, TNFAIP3, TNFRSF11A, TNFRSF11B, TNFRSF1A, TNFRSF1B, TNFSF11, TNFSF13, TNFSF13B, TNIP1, TYR, VCAM1, VEGFA, WAS, XDH

Column: Table5.XLSX-附表3-Unnamed_32
Caption: Click here for additional data file
Genes (220): ACAN, ACP5, ADAM17, ADORA3, ALB, ALOX5, ANGPT1, ANXA1, APOH, ATIC, BACE1, BDKRB2, BGLAP, BLK, BMP6, BTK, BTLA, C4A, C4B, C5, CALCA, CARD8, CASP1, CAT, CCL2, CCL20, CCL3, CCL5, CCR1, CCR2, CCR5, CCRL2, CD19, CD247, CD28, CD36, CD4, CD40, CD40LG, CD44, CD79A, CD80, CELA1, CHI3L1, CLEC16A, COMP, CR1, CR2, CRP, CSF1, CSF1R, CSF2, CSF2RA, CTLA4, CTSB, CTSS, CX3CL1, CX3CR1, CXCL1, CXCL10, CXCL12, CXCL2, CXCL5, CXCL6, CXCL8, CXCR3, CXCR4, CXCR5, DHFR, ELANE, ENO1, ESRRA, FAS, FASLG, FBN1, FCGR2A, FCGR2B, FCGR3B, FCRL3, FLG, FOLR2, FOS, FOXP3, GNAQ, GPI, HFE, HLA-A, HLA-C, HLA-DMB, HLA-DOA, HLA-DPB1, HLA-DQB1, HLA-DRA, HLA-DRB5, HMGB1, HMGCR, HSPA5, HSPB1, HSPD1, ICAM1, ICOS, IFNB1, IFNG, IL12A, IL12B, IL13, IL15, IL17A, IL18, IL18R1, IL1A, IL1R2, IL1RN, IL2, IL21, IL22RA1, IL23A, IL23R, IL33, IL4, IL6R, IL6ST, IL7, INS, IRAK1, ITGAL, ITGB2, JAM3, JUN, KLRK1, LRRK2, LTF, MACIR, MAFB, MAP3K8, MAPK14, MCL1, MEFV, MICB, MMP1, MMP12, MMP14, MMP2, MMP8, MMP9, MPO, MTHFR, NFKB1, NFKBIA, NLRP1, NLRP12, NLRP3, NOD2, NOS2, NR3C1, NR4A2, PADI2, PDCD1, PDE4B, PDE4D, PIK3CD, PIK3CG, PLA2G1B, PNP, PPARA, PRKCB, PRKCD, PTGS2, PTH, PTPN2, RAG2, RASGRP1, RELB, RELN, ROCK2, S100A12, S100A8, S1PR1, SAA1, SELE, SELL, SFTPD, SH2D1A, SIRT1, SLC11A1, SPP1, SRF, STAT1, STAT3, STEAP4, SYK, TAP2, TEK, TF, TFRC, TGFB1, TGFB2, TGFB3, TIMP1, TIMP2, TINAG, TLR4, TLR9, TNFAIP3, TNFAIP6, TNFRSF11A, TNFRSF1A, TNFRSF1B, TNFSF11, TNFSF12, TNFSF13, TNFSF13B, TNIP1, TSPO, TTR, VCAM1, VDR, VEGFA, WAS, XDH

Column: Table5.XLSX-附表3-Unnamed_33
Caption: Click here for additional data file
Genes (219): ACAN, ACP5, ADAM17, ADORA3, AKR1B1, ALB, ALOX5, ANGPT1, ANKH, ANXA1, APOH, BDKRB2, BGLAP, BMP6, BST1, BTK, BTNL2, C4A, C5AR1, CALCA, CASP1, CASP10, CAT, CCL2, CCL20, CCL3, CCL5, CCR1, CCR2, CCR5, CCRL2, CD19, CD247, CD28, CD36, CD4, CD40, CD40LG, CD44, CD86, CELA1, CLEC16A, COL2A1, COMP, CR1, CSF1, CSF1R, CSF2, CTLA4, CTSG, CTSL, CX3CL1, CX3CR1, CXCL1, CXCL10, CXCL5, CXCL6, CXCL8, CXCR3, CXCR4, CXCR5, DHFR, ELANE, ENO1, ESRRA, FAS, FASLG, FBN1, FCGR2A, FCGR2B, FCGR3A, FCRL3, FOLR2, FOS, FOXP3, FRZB, FSTL1, G6PD, GNAQ, GPI, HFE, HLA-A, HLA-C, HLA-DMA, HLA-DOA, HLA-DPB1, HLA-DQB1, HLA-DRA, HLA-DRB5, HMGB1, HMGCR, HP, HSPA5, HSPB1, HSPD1, ICAM1, IFNB1, IFNG, IL10RA, IL11, IL12A, IL12B, IL13, IL15, IL18, IL1A, IL1R1, IL1R2, IL1RN, IL2, IL21, IL23A, IL23R, IL33, IL4, IL6R, IL6ST, IL7, INS, IRAK1, ITGA4, ITGAL, ITGAM, ITGAV, ITGB2, JAM3, JUN, KLRK1, LECT2, LRRK2, LTB, LTBR, LTF, MACIR, MAEL, MAPK12, MAPK14, MAPK8, MBL2, MEFV, MMP1, MMP14, MMP2, MMP3, MMP8, MMP9, MPO, MUC1, NFKB1, NFKBIA, NLRP1, NLRP12, NLRP3, NOD2, NOS2, NPSR1, OPRD1, OSM, PADI2, PDCD1, PDE4B, PIK3CG, PLA2G1B, PNP, PPARA, PPP1CB, PRKCB, PRKCD, PRTN3, PSMB9, PTGS2, PTPN2, RASGRP1, RELB, RIPK1, S100A12, S100A8, S100A9, S1PR1, SAA1, SFTPD, SH2D1A, SIRT1, SLC11A1, SPP1, SRF, STAT1, STAT3, STEAP4, SYK, SYVN1, TAP2, TAT, TEK, TF, TFRC, TGFB1, TGFB2, TGFB3, TIMP1, TIMP2, TLR2, TLR4, TLR9, TNFAIP3, TNFAIP6, TNFRSF11A, TNFRSF11B, TNFRSF1A, TNFRSF1B, TNFSF11, TNFSF12, TNIP1, TSPO, VCAM1, VDR, VEGFA, WAS, XDH

Column: Table5.XLSX-附表3-Unnamed_34
Caption: Click here for additional data file
Genes (216): ABCG2, ACAN, ADAM17, ADAMTS4, ANGPT1, ANXA1, BACE1, BDKRB1, BDKRB2, BGLAP, BLK, BMP6, BST1, BTK, C4A, C4B, C5, C5AR1, CASP1, CCL2, CCL20, CCL3, CCL5, CCR1, CCR2, CCR6, CD19, CD247, CD28, CD36, CD40, CD40LG, CD44, CD80, CD86, CHI3L1, CLEC16A, CSF1, CSF1R, CSF2, CTSB, CTSF, CTSG, CTSL, CTSS, CX3CL1, CX3CR1, CXCL1, CXCL10, CXCL12, CXCL2, CXCL8, CXCR3, CXCR4, DDX39B, DHFR, ELANE, ENO1, ERAP1, FAS, FASLG, FBN1, FCGR2A, FCGR2B, FCGR3A, FCGR3B, FCRL3, FLT1, FOLR2, FOS, FOXP3, G6PD, GAK, GPI, GZMB, HFE, HLA-A, HLA-DMB, HLA-DOA, HLA-DPB1, HLA-DQB1, HLA-DRA, HLA-DRB5, HMGB1, HMGCR, HP, HSPA5, HSPB1, HSPD1, HTRA1, ICAM1, IFNG, IL11, IL12A, IL12B, IL13, IL15, IL16, IL17A, IL18, IL18BP, IL18R1, IL1A, IL1R1, IL1RAPL2, IL1RN, IL2, IL21, IL22RA1, IL23A, IL23R, IL33, IL4, IL6R, IL6ST, IL7, INS, IRAK1, ITGA4, ITGAL, ITGAM, ITGB2, JAM3, JUN, KLRK1, LRRK2, LTBR, LTF, MAFB, MAP3K8, MAPK12, MAPK14, MAPK8, MBL2, MEFV, MICB, MMP12, MMP13, MMP14, MMP3, MMP7, MMP8, MMP9, MPO, MUC1, NFKB1, NFKBIA, NLRP1, NLRP12, NLRP3, NOD2, NOS2, NPSR1, NR3C1, OSM, P2RX7, PADI2, PDE4A, PDE4B, PDE4D, PIK3CD, PIK3CG, PLA2G1B, PLA2G2A, PPARA, PPP1CC, PRG4, PRKCB, PRKCD, PRTN3, PSMB9, PTGS2, PTH, PTPN2, RASGRP1, RELB, RIPK1, ROCK2, S100A12, S100A8, S100A9, S1PR1, SAA1, SAA4, SELE, SFTPD, SIAE, SIRT1, SLC11A1, SPP1, SRF, STAT1, STAT3, SYK, TFRC, TGFB1, TGFB2, TGFB3, TIMP1, TIMP2, TLR1, TLR2, TLR4, TLR9, TNFAIP3, TNFRSF11B, TNFRSF1B, TNFSF11, TNFSF12, TNFSF13B, TRAF1, TSPO, VCAM1, VDR, VEGFA, XDH

Column: Table5.XLSX-附表3-Unnamed_35
Caption: Click here for additional data file
Genes (207): ABCG2, ACP5, ADAM17, ADAMTS4, AKR1B1, ALOX5, ANGPT1, ANXA1, ANXA5, BACE1, BDKRB1, BDKRB2, BGLAP, BMP6, BTK, CALCA, CARD8, CASP1, CASP10, CAT, CCL2, CCL20, CCL3, CCL5, CCR1, CCR2, CCR5, CD19, CD247, CD28, CD36, CD4, CD40, CD40LG, CD80, CD86, CHI3L1, CILP, CLEC16A, CR1, CSF1, CSF2, CSF3, CTSG, CTSK, CTSL, CTSS, CX3CL1, CX3CR1, CXCL1, CXCL10, CXCL12, CXCL8, CXCR3, CXCR4, CXCR5, ELANE, FAS, FASLG, FCGR2B, FCGR3A, FCGR3B, FCRL3, FLG, FOS, FOXP3, G6PD, GNAQ, GPI, HAS1, HFE, HLA-A, HLA-C, HLA-DMB, HLA-DOA, HLA-DPB1, HLA-DQB1, HLA-DRB5, HMGB1, HMGCR, HP, HSPB1, HSPD1, HTRA1, ICAM1, IFNB1, IFNG, IL11, IL12A, IL12B, IL13, IL15, IL17A, IL18, IL18BP, IL18R1, IL1A, IL1R1, IL1R2, IL1RN, IL2, IL21, IL23A, IL23R, IL37, IL4, IL6R, IL6ST, IL7, INS, IRAK1, ITGA4, ITGAL, ITGAM, ITGAV, ITGB2, JAM3, JUN, LRRK2, LTBR, LTF, MAPK12, MAPK14, MAPK8, MEFV, MICB, MMP12, MMP14, MMP2, MMP7, MMP8, MMP9, MPO, NFKB1, NLRP1, NLRP12, NLRP3, NOD2, NPSR1, NR4A2, OPRD1, OSM, PADI2, PDCD1, PDE4A, PDE4B, PDE4D, PIK3CD, PIK3CG, PLA2G1B, PPARA, PRKCB, PRKCD, PRTN3, PSMB9, PTGDR, PTGS2, PTH, RASGRP1, RELB, RELN, RIPK1, ROCK2, S100A12, S100A8, S100A9, SAA1, SAA2, SH2D1A, SIRT1, SLC11A1, SLC19A1, SPP1, SRF, STAT1, STAT3, STEAP4, SYK, TF, TFRC, TGFB1, TGFB2, TGFB3, TIMP1, TLR1, TLR2, TLR4, TLR9, TNFAIP3, TNFAIP6, TNFRSF11B, TNFRSF13C, TNFRSF1A, TNFRSF1B, TNFSF11, TNFSF12, TNFSF13, TNFSF13B, TNIP1, TRAF1, TSPO, TTR, TXNRD1, VCAM1, VDR, VEGFA, WAS

Column: Table5.XLSX-附表3-Unnamed_36
Caption: Click here for additional data file
Genes (210): AAK1, ACP5, ADAM17, AKR1B1, ALB, ALOX5, ANGPT1, ANXA1, APOH, BDKRB1, BDKRB2, BGLAP, BLK, BTK, C4A, C5, C5AR1, CALCA, CAT, CCL2, CCL3, CCL5, CCR1, CCR2, CCR5, CCR6, CD19, CD247, CD28, CD36, CD4, CD40, CD40LG, CD44, CD80, CD86, CDH11, CHI3L1, CLEC16A, COL2A1, COMP, CR1, CR2, CSF1, CSF1R, CSF2, CSF3, CTSB, CTSF, CTSK, CTSL, CTSS, CX3CR1, CXCL1, CXCL10, CXCL12, CXCL5, CXCL6, CXCL8, CXCR3, CXCR4, CXCR5, ELANE, ERAP1, FAS, FASLG, FCGR2B, FCGR3A, FCRL3, FLT1, FOLR2, FOXP3, G6PD, GNAQ, GPI, GZMB, HAPLN1, HFE, HLA-A, HLA-C, HLA-DPB1, HLA-DRA, HLA-DRB5, HMGB1, HMGCR, HP, HSPD1, HTRA1, ICAM1, IFNB1, IFNG, IL11, IL12A, IL12B, IL13, IL15, IL16, IL17RA, IL18, IL18R1, IL19, IL1A, IL1R1, IL1R2, IL1RN, IL2, IL21, IL22RA1, IL23A, IL23R, IL33, IL37, IL4, IL6R, IL7, INS, IRAK1, ITGAL, ITGAV, ITGB2, JAM3, JUN, LRRK2, LTBR, LTF, MAFB, MAPK12, MAPK14, MAPK8, MMP1, MMP12, MMP7, MMP9, MPO, MTHFR, MUC1, NFKB1, NFKBIA, NLRP1, NLRP12, NLRP3, NOD2, NPSR1, OPRD1, P2RX7, PADI2, PDCD1, PDE4A, PDE4B, PDE4D, PIK3CD, PIK3CG, PLA2G1B, PPARA, PRKCB, PRKCD, PRTN3, PSMB9, PTGS2, PTH, PTPN2, RASGRP1, REL, RELN, RIPK1, ROCK2, S100A8, S100A9, SAA1, SELE, SERPINH1, SFTPD, SIGLEC1, SIRT1, SLC11A1, SPP1, SRF, STAT1, STAT3, SYK, TEK, TF, TFRC, TGFB1, TGFB2, TGFB3, TIMP1, TINAGL1, TLR1, TLR2, TLR4, TLR9, TNFAIP3, TNFAIP6, TNFRSF11A, TNFRSF13C, TNFRSF1A, TNFRSF1B, TNFSF11, TNFSF12, TNFSF13, TNFSF13B, TNIP1, TRAF1, TSPO, TYR, VCAM1, VDR, VEGFA, XDH

Column: Table5.XLSX-附表3-Unnamed_37
Caption: Click here for additional data file
Genes (206): ACP5, ADAM17, ADORA3, ANGPT1, ANXA1, APOH, BACE1, BDKRB1, BGLAP, BLK, BMP6, BTK, C4A, C5, C5AR1, CALCA, CASP1, CAT, CCL2, CCL20, CCL5, CCR1, CCR2, CCR6, CCRL2, CD19, CD247, CD28, CD36, CD4, CD40, CD40LG, CD44, CD79A, CD80, CD86, CHI3L1, CLEC16A, COL2A1, COMP, CPT2, CR1, CSF1, CSF1R, CSF3, CTSB, CTSG, CTSK, CTSS, CX3CL1, CX3CR1, CXCL1, CXCL10, CXCL12, CXCL2, CXCL5, CXCL8, CXCR3, CXCR4, DEK, ELANE, ENO1, ESRRA, FAS, FASLG, FCGR2A, FCGR2B, FCGR3B, FCRL3, FLG, FOS, FOXP3, FSTL1, G6PD, GAK, GNAQ, GPI, HFE, HLA-A, HLA-C, HLA-DMA, HLA-DMB, HLA-DOA, HLA-DPB1, HLA-DQB1, HLA-DRA, HMGB1, HP, HSPD1, ICAM1, ICOS, IFNB1, IL10RA, IL12A, IL12B, IL13, IL15, IL16, IL18, IL1A, IL1R1, IL1RN, IL2, IL21, IL22, IL23A, IL23R, IL33, IL37, IL4, IL6R, IL6ST, INS, IRAK1, ITGA4, ITGAM, ITGAV, JUN, LRRK2, LTF, MACIR, MAPK12, MAPK14, MAPK8, MBL2, MCL1, MEFV, MMP1, MMP12, MMP14, MMP7, MMP8, MMP9, MPO, MTHFR, NFKB1, NFKBIA, NLRP1, NLRP3, NOD2, NOS2, NPSR1, NR3C1, OPRD1, P2RX7, PDCD1, PDE4A, PDE4B, PDE4D, PIK3CD, PIK3CG, PLA2G1B, PLA2G2A, PRKCB, PRKCD, PRTN3, PSMB9, PTGS2, PTPN2, RASGRP1, REL, RELN, RIPK1, S100A12, S1PR1, SAA1, SELE, SFTPD, SIRT1, SLC11A1, SRF, STAT1, STAT3, SYK, TAGAP, TEK, TF, TFRC, TGFB1, TGFB2, TGFB3, TIMP1, TIMP2, TINAG, TLR1, TLR2, TLR4, TLR9, TNFAIP3, TNFAIP6, TNFRSF11A, TNFRSF11B, TNFRSF13C, TNFRSF1B, TNFSF11, TNFSF12, TNFSF13, TNFSF13B, TSPO, TTR, TYR, VCAM1, VDR, VEGFA, XDH, ZNF334

Column: Table5.XLSX-附表3-Unnamed_38
Caption: Click here for additional data file
Genes (201): ABCG2, ACP5, ADAM17, ALB, ALOX5, ANGPT1, ANXA1, BTK, BTNL2, C4A, C4B, C5, C5AR1, CALCA, CARD8, CASP1, CAT, CCL2, CCL20, CCL3, CCL5, CCN6, CCR1, CCR2, CCR5, CCR6, CCRL2, CD247, CD28, CD36, CD4, CD40, CD40LG, CD44, CD80, CD86, CELA1, CHI3L1, CILP, COMP, CPT2, CR1, CR2, CSF1, CSF2, CSF2RA, CTSG, CTSS, CX3CL1, CX3CR1, CXCL10, CXCL12, CXCL5, CXCL6, CXCL8, CXCR3, CXCR4, DHFR, ELANE, FAS, FASLG, FBN1, FCGR2B, FCRL3, FLT1, FOS, FOXP3, FRZB, GNAQ, GPI, HFE, HLA-DMB, HLA-DOA, HLA-DQB1, HLA-DRA, HLA-DRB5, HMGB1, HMGCR, HP, HSPA5, HSPB1, HSPD1, HTRA1, ICAM1, IFNB1, IFNG, IL10RA, IL11, IL12A, IL12B, IL13, IL15, IL18, IL18BP, IL18R1, IL1A, IL1R1, IL1RN, IL2, IL21, IL23A, IL23R, IL33, IL4, IL6R, IL6ST, IL7, INS, IRAK1, ITGA4, ITGAM, ITGAV, ITGB2, JAM3, JUN, KLRK1, LRRK2, LTB, LTB4R, LTBR, LTF, MAFB, MAPK14, MAPK8, MCL1, MMP1, MMP12, MMP8, MMP9, MTHFR, MUC1, NFKBIA, NLRP1, NLRP12, NLRP3, NOS2, NPSR1, OLAH, OSM, P2RX7, PADI2, PDCD1, PDE4B, PDE4D, PIK3CD, PLA2G1B, PLB1, PNP, PPARA, PRKCB, PRKCD, PRTN3, PTGS2, PTH, RELN, RIPK1, ROCK2, S100A12, S100A8, S100A9, S1PR1, SAA1, SELE, SELL, SFTPD, SGPL1, SIGLEC1, SIRT1, SLC11A1, SPP1, STAT1, STAT3, STEAP4, SYK, SYVN1, TAP2, TEK, TF, TFRC, TGFB1, TGFB2, TGFB3, TIMP1, TIMP2, TLR2, TLR4, TLR9, TNFAIP3, TNFRSF11A, TNFRSF11B, TNFRSF1B, TNFSF11, TNFSF13, TNFSF13B, TSPO, TTR, TYR, VCAM1, VDR, VEGFA, WAS

Column: Table5.XLSX-附表3-Unnamed_39
Caption: Click here for additional data file
Genes (201): ACP5, ADAM17, AKR1B1, ALB, ALOX5, ANGPT1, ANXA1, ANXA5, APOH, ATIC, BACE1, BDKRB1, BGLAP, BLK, BMP6, BST1, BTK, BTNL2, C4B, C5, C5AR1, CALCA, CARD8, CASP1, CAT, CCL2, CCL3, CCL5, CCR1, CCR2, CCR5, CCR6, CCRL2, CD19, CD28, CD36, CD40, CD40LG, CD44, CD86, CELA1, CHI3L1, CLEC16A, COL2A1, COMP, CPT2, CR1, CSF1, CSF1R, CSF2, CSF3, CTSG, CTSL, CTSS, CX3CL1, CX3CR1, CXCL1, CXCL10, CXCL12, CXCL5, CXCL8, CXCR3, CXCR4, DEK, DHFR, ELANE, ENO1, FAS, FBN1, FCGR2B, FCGR3B, FCRL3, FLT1, FOXP3, GNAQ, GPI, GZMB, HAS1, HFE, HLA-A, HLA-DPB1, HLA-DRA, HLA-DRB5, HMGB1, HMGCR, HSPD1, HTRA1, ICAM1, IFNB1, IFNG, IL10RA, IL11, IL12A, IL12B, IL13, IL15, IL18, IL1A, IL1R1, IL1R2, IL1RN, IL2, IL21, IL23A, IL23R, IL33, IL4, IL6R, IL6ST, INS, ITGA4, ITGAL, ITGAM, ITGAV, ITGB2, JUN, LRRK2, LTBR, LTF, MACIR, MAFB, MAPK14, MAPK8, MCL1, MEFV, MMP1, MMP12, MMP2, MMP7, MMP9, MPO, MTHFR, NFKB1, NFKBIA, NLRP1, NLRP12, NLRP3, NOD2, NOS2, NPSR1, OSM, P2RX7, PADI2, PDCD1, PDE4B, PIK3CD, PIK3CG, PLA2G1B, PNP, PPARA, PRKCD, PTGDR, PTGS2, PTH, RASGRP1, RELB, RELN, RIPK1, ROCK2, S100A12, S100A8, S100A9, S1PR1, SAA1, SELE, SFTPD, SH2D1A, SIGLEC1, SIRT1, SLC11A1, SRF, STAT1, STAT3, SYK, TAP2, TEK, TGFB1, TGFB2, TGFB3, TIMP1, TIMP2, TLR2, TLR4, TLR9, TNFAIP3, TNFAIP6, TNFRSF11A, TNFRSF11B, TNFRSF13C, TNFRSF1B, TNFSF11, TNFSF13B, TNIP1, TRAF1, TSPO, TTR, TYR, VCAM1, VEGFA, WAS, XDH

Column: Table5.XLSX-附表3-Unnamed_40
Caption: Click here for additional data file
Genes (192): ACAN, ACP5, ADAM17, AKR1B1, ALOX5, ANGPT1, ANXA1, ANXA5, BDKRB1, BDKRB2, BMP6, BTK, C4B, C5, C5AR1, CALCA, CARD8, CAT, CCL2, CCL20, CCL3, CCL5, CCR1, CCR2, CCR6, CD19, CD247, CD28, CD36, CD4, CD40, CD40LG, CD44, CD80, CD86, CHI3L1, CILP, COL2A1, COMP, CR1, CSF1, CSF1R, CSF2, CSF2RA, CSF3, CTSB, CTSK, CTSS, CX3CL1, CX3CR1, CXCL10, CXCL12, CXCL5, CXCL8, CXCR3, CXCR5, ESRRA, FAS, FASLG, FBN1, FCGR2A, FCGR2B, FCGR3B, FCRL3, FLT1, FOXP3, G6PD, GPI, HAPLN1, HFE, HLA-A, HLA-DMB, HLA-DPB1, HLA-DRA, HMGB1, HMGCR, HP, HSPA5, HSPB1, HSPD1, HTRA1, ICAM1, IFNB1, IL10RA, IL11, IL12B, IL13, IL15, IL18, IL18R1, IL1A, IL1R1, IL1RN, IL2, IL23A, IL23R, IL33, IL4, IL6R, IL6ST, IL7, INS, ITGAL, ITGAV, ITGB2, JUN, KLRK1, LRRK2, LTB, LTBR, LTF, MACIR, MAPK12, MAPK14, MAPK8, MCL1, MEFV, MMP1, MMP12, MMP13, MMP14, MMP9, MPO, MTHFR, MUC1, NFKB1, NFKBIA, NLRP3, NOD2, NOS2, NR4A2, OSM, PADI2, PDE4B, PDE4D, PIK3CD, PIK3CG, PLA2G1B, PLA2G2A, PNP, PPARA, PRKCB, PRKCD, PRTN3, PTGS1, PTGS2, PTH, RASGRP1, RELB, RIPK1, ROCK2, S100A12, S100A8, S100A9, SAA1, SELE, SERPINH1, SFTPD, SIRT1, SLC11A1, SRF, STAT1, STAT3, STEAP4, SYK, SYVN1, TEK, TF, TFRC, TGFB1, TGFB2, TGFB3, TIMP1, TIMP2, TLR2, TLR4, TLR9, TNFAIP3, TNFAIP6, TNFRSF11A, TNFRSF11B, TNFRSF1B, TNFSF11, TNFSF12, TNFSF13B, TSPO, TTR, VCAM1, VDR, VEGFA, WAS, XDH

Column: Table5.XLSX-附表3-Unnamed_41
Caption: Click here for additional data file
Genes (193): AAK1, ACP5, ADAM17, ADAMTS4, AKR1B1, ALB, ALOX5, ANGPT1, ANXA1, APOH, BACE1, BDKRB1, BDKRB2, BLK, BMP6, BST1, C4B, C5, C5AR1, CALCA, CARD8, CASP1, CAT, CCL2, CCL3, CCL5, CCR1, CCR2, CCR5, CCR6, CCRL2, CD19, CD247, CD28, CD36, CD4, CD40, CD40LG, CD44, CD80, CD86, CHI3L1, COL2A1, COMP, CR1, CR2, CSF1, CSF1R, CSF2, CSF2RA, CTSF, CTSG, CTSK, CTSL, CX3CL1, CX3CR1, CXCL1, CXCL10, CXCL12, CXCL2, CXCL8, CXCR3, CXCR4, CXCR5, ELANE, ESRRA, FAS, FASLG, FCGR2A, FCGR2B, FCGR3A, FCRL3, FLT1, FOXP3, FSTL1, G6PD, GNAQ, GZMB, HAS1, HFE, HLA-A, HLA-DPB1, HMGB1, HMGCR, HP, HSPB1, HSPD1, ICAM1, IL11, IL12A, IL12B, IL13, IL15, IL16, IL18, IL18R1, IL1A, IL1R1, IL2, IL21, IL23A, IL23R, IL37, IL4, IL6R, IL6ST, IL7, INS, IRAK1, ITGAM, ITGB2, JUN, KLRK1, LRRK2, LTF, MACIR, MAFB, MAPK12, MAPK14, MAPK8, MBL2, MCL1, MICB, MMP1, MMP12, MMP8, MMP9, MTHFR, MUC1, NFKB1, NFKBIA, NLRP1, NLRP12, NLRP3, NOS2, NPSR1, NR3C1, P2RX7, PADI2, PDCD1, PDE4B, PDE4D, PIK3CD, PIK3CG, PLA2G1B, PNP, PPARA, PRG4, PRKCB, PRKCD, PTGS2, PTH, RASGRP1, REL, RELN, RIPK1, ROCK2, S100A12, S100A8, S100A9, S1PR1, SAA1, SELE, SERPINH1, SFTPD, SIAE, SIRT1, SLC11A1, STAT3, SYK, TEK, TF, TFRC, TGFB1, TGFB2, TGFB3, TIMP2, TLR2, TLR4, TLR9, TNFRSF11B, TNFRSF1B, TNFSF11, TNFSF13, TNFSF13B, TNIP1, TRAF1, TSPO, TTR, TXNRD1, VCAM1, VEGFA, XDH
